Paper: PMC6291118
Gene lists read by software from the paper's tables and supplementary files (Rummagene). Names were converted to human gene symbols, whatever the organism studied; row order is not kept.

Column: pone.0208020.s001.xlsx-02-7-1-Thylacoleo_carnifex
Caption: (M. fuliginosus) M667♂; Macropus rufus (M. rufus) FUR 001♂. Raw data is presented in **S1 Table**  Raw data related to all species studied in this manuscript.(XLSX)  Click here for additional data file
Genes (26): ANKRD11, ANPEP, C2, C3, C4A, C6, C7, CD14, CD19, CD1A, CD2, CD22, CD4, CD5, CD6, CD7, CD8A, CD9, CR2, CYRIB, FCER2, FUT4, ITGB2, MME, PSMD1, SLC25A5

Column: pone.0208020.s001.xlsx-KC4-Thylacoleo_carnifex; pone.0208020.s001.xlsx-S_harr-Sarcophilus_harrissi
Genes (22): ANKRD11, ANPEP, C2, C3, C4A, C5, C6, C7, CD14, CD1A, CD2, CD4, CD5, CD6, CD7, CD8A, CD9, CYRIB, FUT4, MME, PSMD1, SLC25A5

Column: pone.0208020.s001.xlsx-KC11-Thylacoleo_carnifex; pone.0208020.s001.xlsx-Tr_vul-Trichosurus_vulpecula
Genes (27): ANKRD11, ANPEP, C2, C3, C4A, C5, C6, C7, CD14, CD19, CD1A, CD2, CD22, CD4, CD5, CD6, CD7, CD8A, CD9, CR2, CYRIB, FCER2, FUT4, ITGB2, MME, PSMD1, SLC25A5

Column: pone.0208020.s001.xlsx-M_rufus-Macropus_rufus
Genes (24): ANKRD11, ANPEP, C2, C3, C4A, C5, C6, C7, CD14, CD19, CD1A, CD2, CD4, CD5, CD6, CD7, CD8A, CD9, CYRIB, FUT4, ITGB2, MME, PSMD1, SLC25A5

Column: pone.0208020.s001.xlsx-T_cyno_tas-Thylacinus_cyanocephalus; pone.0208020.s001.xlsx-T_cyno_SAM-Thylacinus_cyanocephalus; pone.0208020.s001.xlsx-T_cyno_SAM-Unnamed_10; pone.0208020.s001.xlsx-T_cyno_SAM-Unnamed_19
Genes (25): ANKRD11, ANPEP, C2, C3, C4A, C5, C6, C7, CD14, CD19, CD1A, CD2, CD4, CD5, CD6, CD7, CD8A, CD9, CR2, CYRIB, FUT4, ITGB2, MME, PSMD1, SLC25A5
